Source: Rummagene, which extracts columns of genes from supplementary tables. Genes are given as human symbols even where the study used another organism, and not in the table's order.

Genes (5): DNAJB9, DNAJC3, EDEM1, ERO1B, PDIA4
Column: ncomms7496.pdf-1-Gene

Paper: PMC4366504
